Paper: PMC12174339 (part 2 of 4)
Gene lists read by software from the paper's tables and supplementary files (Rummagene). Names were converted to human gene symbols, whatever the organism studied; row order is not kept.

Column: 41467_2025_60857_MOESM4_ESM.xlsx-lumen_p62_proxitome_trisomy13-unique_HGNC_gene_names_proxitome
Genes (1515): SLC16A1 LMAN1 PRKCI RAP2C HID1 TNFAIP2 GSTO1 EFHD2 RUVBL1 SERPINB6 CDC27 ABCE1 EIF2A GEMIN4 SCAMP3 HARS1 NACA BOLA2 PPP2R2A RETSAT PGD AP3M1 EEF1D CIAO1 SAFB ARHGEF7 GPS1 GEMIN5 CSE1L USP33 TBK1 HNRNPA0 PSMD2 CTDSPL WDR1 APOBEC3B GAA RPL30 RPS19 DNMBP ERMP1 GET3 MAP1LC3B MYL6 GBF1 UAP1 CDK16 SLC39A7 STX7 GMPS SEC61A1 VPS16 ELAVL1 DDX1 PFDN4 PRPSAP1 ATP11A RPTOR DNAJC10 FAT1 EIF6 PRKCZ PKM HSPA5 PRPS2 VCL PLIN3 NTSR1 PDXK CYP51A1 GTF3C3 GNAI1 SMARCA5 EIF3E ABCF1 TBCD ARFIP2 SERPINH1 RDH11 USP5 CCDC6 KLC2 PGAM5 RDH13 EEF1A2 PRMT3 STAT3 SLTM CD9 TSPO IARS1 ENDOD1 GIPC1 SLC7A11 GSTK1 DNAJC3 SRSF7 VAPA ESPN PLXNB2 BKGD POMK NDRG1 PYGL GDA GRTP1 CAST EIF2S2 GTF2I ARCN1 TUBB6 RUFY1 DIAPH1 INF2 RPLP0 OGFR DSG2 PREP RRM2 CMBL SPCS2 TELO2 NCEH1 NOP56 BPNT1 EML4 GAN MAPRE1 ACAT1 DDX54 PSMD1 CAMK2D USP19 SEPTIN9 PLAA SLC16A3 ACTN1 OPA1 SAMHD1 HADHA ANKS1A HMOX2 RAB14 EIF4E2 MYH9 FLNA HPRT1 FUS ACSL4 AIFM1 IQGAP1 PLPP2 PRRC2A RAD23B TRIM72 MISP FKBP15 TRIP13 ARHGAP1 MSH2 ACLY PSMC1 PCCA ASPH YBX1 PTPN12 ISYNA1 HNRNPD TCF25 ECE1 FKBP4 PBK SNTB2 CDC42BPB COPG1 DPYSL3 UGP2 BCAP31 XPNPEP1 INSR SEPTIN10 DDX5 LGALS1 SLAIN1 ESD EWSR1 BECN1 ILF3 RAB8A SLC25A6 RTCB RAB2A ASS1 PCM1 STXBP2 IMMT SRI FARP1 RPL29 SUB1 TMED10 ERO1A IGF2BP2 TNPO3 CHORDC1 RRAGB SNRPD3 PTK7 LARP4 ARPC4 LBR ARL8B RAB1B BAG2 LPP RAP1A GNAS CTSD PTPRA DCBLD2 CKB THOC2 TBC1D15 AFG3L2 NAA10 RPS29 MAP2K2 RAB6A ATP1B3 EIF2S3 DDX39A MFF DNAJC2 RNPEP HLA-C RPL36 ITPRID2 COPS4 GPAA1 ABCC4 TOR4A NUP160 FKBP5 PPP1R12A ARHGAP29 DOCK5 AXL NRDC DNAJA2 ATP1B1 HSPA4L SYNGR2 LRRC59 PHLDA2 RSL1D1 HNRNPH1 HACD3 DDR1 PFKP PPP1R18 KANK2 MYO1B KARS1 RPS18 OAT SH3BP4 HNRNPM GCN1 SCAF11 ESYT2 LYPLA2 HLA-B DISC1 RELA TAP2 TRIP12 ADAM15 VIPAS39 UBQLN1 FEN1 SLC25A3 CTNND1 YWHAH TGFBR1 TSR1 HYOU1 DHX9 SEC11A IPO7 STK11IP PDLIM7 PGRMC1 CSNK1G1 RPS25 YWHAB ACTA1 ABCC1 PDXDC1 CLUH ARHGEF2 TRIM21 PEF1 HDLBP CD151 ARHGDIA LPCAT1 EPB41L5 EIF5 PABPC1 SLC6A6 NMT1 PKP2 RAC1 PGRMC2 EHBP1L1 PAK2 SLC25A13 ACSL5 EIF3F CALD1 SLC38A2 DNAJB1 PYCR3 HADHB MYADM ATXN2L RCN1 AP1B1 PSMD3 SLC25A5 STK39 DNMT1 NUP155 SEC24A TUBG2 AFDN RPN2 UBA6 ELP1 NLRP2 KPNB1 GSTP1 STAT1 SMS PPID SFN ACO2 GNB1 STOM NSUN2 COPA STUB1 GSPT1 EHD4 RPS12 ALDH18A1 MID1 UQCRFS1 LUC7L2 CLIC1 NMD3 MLEC DAD1 MCMBP N4BP1 SCAMP4 BZW1 PPP1R13L CTNNAL1 CHUK SEPTIN7 CSNK2A1 NT5DC1 GTSF1 DDX46 GAR1 TNPO1 MRPL43 GGCT ITGB4 NHP2 DCTN1 PRKAR1B HSD17B11 ANO1 FAU KIAA1671 DARS1 METAP1 GNAI3 MMS19 CSNK1A1 MDH2 RAB5C APEH DDOST CHPF2 AMPD2 CCT6A RHOA NOTCH1 HNRNPLL CLIC4 UBE2N PRKAR1A VBP1 PTPN1 OSBP PRKDC COPB1 CTPS1 PSMA2 MAP4K4 ACTR1A LYAR PPP2R5D PPP2R1A MRPL3 USP14 RAB25 WARS1 PSAT1 CCNY SPTBN1 LIMA1 ITM2C GFPT2 TRIP6 RAP1GDS1 PRRC2C EPHA2 UGDH PRPF19 AIP ABCC2 S100A4 PSMD13 FH LRRC47 COX17 MAPK1 CERK PDLIM5 NRBP1 HSD17B4 MRPS18A FARSB ARF4 ZDHHC5 XRN2 RAB13 CYB5R3 APRT DHCR24 ILF2 TALDO1 EIF2S1 UBA1 ATP5F1B FXR2 DYNC1LI1 ZYX LRBA SNRPD1 EEF2 ROCK1 GLRX3 PDAP1 TRIP10 SLC25A24 PPP6C OGA SFXN1 NAPRT SNX9 RNH1 PELO KLC1 TUBA1C GSK3B AGPAT5 PSMD6 PFN2 NPC1 GPRC5A SURF4 LRRC1 RAB3GAP1 HK2 PEBP1 TAF15 TRIM32 SPTLC2 PDCD5 ZFR NARS1 MCCC1 BMPR1A APOBEC3F PPA1 PLCD3 PAIP1 RTRAF GLO1 ILK GART MARCKS TBC1D24 GPRIN1 PIK3R4 CD63 PDIA5 GPC1 ARHGAP18 TARDBP HNRNPC SNX6 S100A16 MYG1 NHLRC2 ACVR1 SRRT PSMB6 NUDCD1 MYDGF CARM1 PSMC4 GNB2 VPS18 PITPNB VAMP7 ARIH1 RASA3 EPS8L2 TBC1D4 GAPVD1 PHGDH MATR3 RAB3A DHX32 EBP PCBP1 CSNK1G2 SCARB1 SLC25A10 CALCOCO1 NAA15 ZDHHC13 TCERG1 BRIX1 MAT2B FDXR SNX1 APMAP RABGAP1 SRSF6 CDC37 PSMD9 ADAM10 MCM3 PIGK PPP6R3 RPS27L DDX3X EIF4H GSR DDX17 SLC38A5 ACO1 PSMD5 ACOT8 MYO1D RAB1A PURA GFPT1 TNPO2 PRDX4 BAG6 NUDT5 SRC ATP1A1 TBCB POLR2B EIF4G2 MAGI1 SERPINB9 MRPS22 CTSB FERMT1 CTNNB1 PRDX3 SEC23A TSN HAT1 SHTN1 CARS1 MRPL16 DLAT ZCCHC17 EEF1G EIF4G1 CNNM3 SRPRB TBCE XRCC5 PIP4K2A CCND1 CNN2 TMEM33 STRAP AIMP2 ITGAV HSPD1 NCAPG RFTN1 NSF HPCAL1 P4HA2 KPNA3 RAB12 LYN SNX17 WDR48 PPFIA1 RTN4 CUL2 FTL DCTN4 RAB35 TPD52L2 C1orf35 DCK EPS8 PSMC5 PLK1 AHSA1 ZC3H4 SDCBP G3BP2 ALDH1A3 GOT1 CAPRIN1 ALDOC PTPN23 NCLN SRSF3 KEAP1 STXBP3 SLC38A1 NAT10 TRAP1 TSLIG3A CHD4 TNFRSF10A NBR1 PA2G4 UBE2O DPYSL2 MTHFD2 MCM7 ATP6V1C1 FAM91A1 CALM2 HSP90B1 CYFIP1 RHOG SNX2 YTHDF3 PPP3R1 DDX18 RAB6B ZNF579 RAN COPE RAB3D SLC20A2 TCP1 CTNNA1 PSMA4 PSMB7 NSDHL BAIAP2L1 RAB11B SPCS3 SNRNP70 CAPZA1 GLUD1 UQCRQ SEC31A SERPINB1 SRM MRPS14 RPS17 NDUFA9 PDCD6 ABHD10 ADIRF ATP2B1 PFKM EFR3A EPCAM SLC7A5 ACOT7 AP2M1 EPRS1 EPB41L2 PBXIP1 NT5C2 SSRP1 FAM171A2 SERPINB5 ACSL3 HSPA12A OLA1 NUDC KYAT3 ATP5F1C EIF3G DHCR7 MCM2 ERGIC2 AGL SKP1 DERL1 DCUN1D3 SLC30A7 PSMA3 ATP2C1 NIPSNAP1 GOLGB1 GTPBP4 NCAPH PLS3 GNAI2 MGST1 DNAJC13 USO1 NEK9 UMPS NAA50 B3GALT6 XRCC6 THRAP3 RALA LETMD1 MSN TRA2B TRIM25 MET EDC3 MCM5 VTA1 METAP2 NUDT21 FUBP1 DBNL ATP5MG PTPN11 AGPS SLC3A2 DOCK9 CAP1 BLVRB RFC2 BAIAP2 UQCRC1 MYO6 PALD1 TUBB2A PRDX2 TBC1D2 CLCN7 MTDH DHX30 NME1 MRPL47 EGFL7 GPHN HNRNPUL2 CYC1 AP2A1 THOP1 TNIK LARS1 KHDRBS1 CALR TCAF1 HNRNPU OXSR1 CD2AP DLG1 MTAP SLC25A11 GDF15 RPS15 RPIA MBOAT7 EDF1 DDB1 PSME2 FBXO2 PSMD7 ISOC2 VARS1 SEC23IP PSMG2 LASP1 WDR6 RHOBTB3 GLG1 CSNK2A2 SEC23B COG4 PSMA1 GLB1 DCXR MARVELD3 PTPRF CAPNS1 CDC42 ITGA6 CTCF PRKD2 MYO1C UBR2 YBX3 SUMF2 MRPL44 GABARAP NOB1 TXNRD1 ERGIC3 CASK RPS7 RUVBL2 XPO7 LSS RAC3 SND1 MAP2K1 SMG1 FXR1 PDCD6IP TRIM47 EPHX1 FDPS PIK3C3 GPC4 DAGLB MAPK9 ESYT1 VDAC1 KIF5B GNL3 CCDC50 TOP1 OAS3 COG5 PPFIBP1 USP15 SCD OCIAD1 PLOD1 STT3A NFKB2 TJP1 GYS1 SPINT2 FTH1 SRSF1 FAM120A CLCN3 RAB3B PTBP1 CUL5 PSMD12 GNL1 MTOR FASN TOMM34 TAX1BP1 CDK5 STEAP2 PIGT UNC45A DDB2 FBL ARF5 PGP LAP3 RAB8B UGGT1 PPIB RCC2 ARHGEF1 RPL26L1 S100A11 CYFIP2 CALCOCO2 PNPLA2 PLCG2 PSMC6 TGM2 NEDD4L CCPG1 HMGA1 SUGT1 PCBP2 SMC4 TFG PRKCD PLCB3 SLC20A1 SLC39A10 TWF2 RPS6KA1 BCLAF1 NOP10 RPL37 KRAS MDH1 PMM2 MAP2K3 CDK1 CLTA NONO PLD3 RPL31 USP9X LLGL1 PABPC4 RO60 DIS3 UBA5 RRAGD TAOK1 MRPL15 TCOF1 NHERF2 IDH1 PI4KA CIAPIN1 LSM14A PSMC3 CAV2 APP COLGALT1 TPM3 ZC3HAV1 COX4I1 HMGN2 DDX6 KDELR1 TMEM63B DDX23 DBN1 PODXL RPL38 GNAQ DDX20 SBDS TTI1 RBM14 CCT7 FARP2 BIRC6 LSR AHCYL1 RFC5 CORO1B RNF31 G3BP1 MPRIP PAFAH1B1 RARS1 EPB41L1 TPT1 ARL1 EIF3D VANGL1 ELP3 TIMM44 NCKIPSD SLC30A1 DNM1L VAT1 ASMTL MAN1B1 HNRNPL HCFC1 RRM1 GANAB NDUFA10 LRPPRC PGLS LLGL2 HDHD5 HLA-A PSMD8 TRIOBP RANGAP1 IDH3A DHX29 RAB43 SRSF2 VASP ST13 PIP5K1A PGK1 PPME1 RAD23A PCMT1 ASNS MRPS16 RGPD3 PPP1CA MFN2 UCHL5 CACYBP SEC24C PSMD11 LMAN2L PFKL SLC12A7 HMGB1 EDC4 AP2B1 PALLD DNAAF5 ETF1 EIF3C PARP4 AARS1 CLTC EIF3A FSCN1 RDX CCT8 TPP2 PES1 AIMP1 CNOT1 USP10 CISD2 CSTB SLC25A1 M6PR DDX19A SLC2A1 LAMTOR1 HSPA1B TMEM161A SRPRA FAM133B ROCK2 HUWE1 GRB2 JAK1 CAD TWF1 PPAT CEP55 S100A14 CHPF TUBB4B PLD2 SORD GNA13 NSFL1C RPS13 FDFT1 RPL10 BZW2 CUL3 PSMA5 EIF4A3 IPO5 ATP13A1 RAB7A CALU NFKB1 CKAP4 HERC2 GDI1 HGS PI4K2A HLA-F GAK HMGB2 CCT5 TBC1D10B RRBP1 EXOC5 GNPDA1 MAGEB2 PRKACB CYP4F11 TBC1D10A CFL1 TSLIG3B ATP6AP2 PRMT5 TBC1D9B WDR82 RPS5 AP3D1 PRKAG1 CTTN GDI2 SQSTM1 TACC1 OSBPL8 HSPA9 TRA2A MPZL1 DSTN ARF6 ERGIC1 TES PC MCM4 PYCR1 PYGB DCTPP1 CS TUBB4A SLC25A22 MTHFD1L RAB3GAP2 HP1BP3 COG3 MCM6 RIGI ANXA6 PDP1 NT5E UBR4 VPS4A CKAP5 NUMA1 KIDINS220 EIF3H NUCLEOLIN UQCR10 GIT1 EIF3L UBE2M TRIM28 SLC1A5 HM13 TUFM EIF3K SPRY4 H1-10 HNRNPF RAB9A CSNK2B MRPS5 SERBP1 CHM TMPO VPS4B CPT1A TRIM4 IPO9 ACACA HEXIM1 TMED9 PPP5C CAPN2 HNRNPR MRPL24 DDX21 CYB5B AIFM2 DYNC1H1 RBMX SPAG9 PSME1 REEP4 MARCKSL1 RHEB EIF4A2 MPP7 AP3B1 AHNAK2 BUB3 STIP1 YWHAE ACP1 PRPF40A PIP4K2C ADAM9 PLCD1 DNAJC5 VPS35 SCFD1 EGFR AP2S1 NPEPPS RAC2 PLEC DERA TNFRSF10B PDIA4 MRPS2 G6PD USP7 VPS26A P4HB HNRNPUL1 NAP1L1 KRT18 HNRNPA3 MAP1B CCT3 KIF11 TYMS IGF2R SLC12A4 KHSRP AAAS HSPH1 LANCL2 PRKACA NOCT RAB10 EIF4B NHSL3 FLII AP1G1 RPL12 ATXN10 PRKAA1 RAB18 SNX18 TAGLN2 TMX1 DOCK7 PIP4P1 RANBP1 TJP2 SNAP23 HIP1R ATP6V1A LARP1 CNP RNPS1 ADH5 NSUN5 NAMPT CORO1C MELTF TSG101 SNX27 YES1 GBE1 TBL2 ZNF185 SEPTIN11 DYNLL1 PAICS UPF1 HCCS DPM1 SNRPN CANX ATP6V0A1 XPO1 ANLN PDHB CDK4 SPTAN1 EZR TECR HNRNPAB TPP1 SCAMP1 YWHAQ KPNA6 MAGT1 SRPK1 HNRNPA1 ITCH CCT4 ATP2B4 LONP1 ABCF3 TM9SF2 GALE SDC4 ERBIN ATG9A VPS28 DNM2 LDLR IFNGR1 UPF2 SLC4A7 ATL3 CLPTM1 PSMB2 UTRN ATP5PB PPM1G PTGES3 RBM25 OGT YTHDF2 RHOF S100A6 TMEM165 SAR1A OTUB1 CAPZB ATIC MACF1 MAP4 RAB21 DNAJC7 PRDX6 STT3B EBNA1BP2 GNA11 RP9 EIF5A CLINT1 LRCH3 SLC5A6 UBE3C MAP1S CRKL CNN3 RPS20 GFUS RPL24 RRAS2 AKAP12 LGALS8 PATJ B2M ALYREF PRPF38A CD44 SRP72 XPO5 DDX24 CCT2 EHHADH RHBDF2 EPB41 CSDE1 WWP1 PCCB PPP1CB SORL1 YWHAG EXOC8 EIF3I TUBB3 TXLNG GNPAT HNRNPK CAB39 PSMC2 TMEM87A LDHB EIF3B KCTD3 PRMT1 PDE8A TTC1 MALT1 PRDX5 NUP93 RAP1B TK1 PDIA6 TPI1 ANKFY1 PEDS1-UBE2V1 CUL1 IDE DHX15 ABCF2 RPN1 MARK2 NCKAP1 PARP1 CUL4B CBL ACTR2 EIF2AK2 PEX11B HSPA4 TEX264 CDC50A SEC22B ARF1 MTHFD1 RAP2B LDHA CSNK1G3 PDIA3 ADSS2 BAG3 RPL22L1 SLC7A1 SCRIB UBE3A TM9SF3 CAND1 OSBPL3 VSNL1 LRRFIP1 ERBB2 SLC35B2 TLN1 SPINT1 PKP3 TARS1 TXNDC5 PDE12 PGAM1 RFC4 NOSIP COPS2 RNMT S100A10 TRAF7 TUBB CCZ1B DLST RPSA KPNA2 EHD1 RB1CC1 ATAD3A SRP68 HDAC1 ATP2A2 UQCRC2 CSNK1E GLUL HECTD1 NQO1 SFPQ EIF5B IKBKG GPX8 TRIM65 SRRM1 SMC2 TMEM97 DKC1 THEM6 BRAT1 TTLL12 MAN1A1 SLC12A2 ACOX1 BCL2L12 ECPAS PSMD10 AKAP11 ADSL IPO4 MAT2A PAPSS1 SLC29A1 ACTR3 PPP2R5E CTSZ PRKCA IST1 SUPT16H VPS29 MVP NCAPD2 SHMT1 SPTLC1 CPD LMAN2 GPI ARPC3 RAB5A ATL2 SUMO2 PRPS1 KIFBP RPS10 DEK SLC35F2 RECQL RRAS TMEM43 PACSIN2 BLMH SYNCRIP ISG15 RCC1 VCPIP1 ARFIP1 VPS13C YARS1 PDHA1 RAB38 SRGAP2 PITPNA TOR1AIP2 MAP7D1 DCTN2 PSMD14 ACTN4 TXNL1

Column: 41467_2025_60857_MOESM4_ESM.xlsx-lumen_p62_proxitome_trisomy13-HGNC_gene_names_proteome
Genes (1533): SCAMP1 AFDN EHD1 ABHD10 SERBP1 PDLIM7 NCKIPSD TBL2 DSG2 ACP1 RAB8A DDOST TBC1D10B EXOC8 GDF15 LIMA1 NCAPD2 PITPNA PSMD13 SRSF7 EPB41 MAP7D1 NAMPT NOP10 AP2B1 TBCE CCNY TM9SF3 USP19 SSRP1 GDA MFN2 PDCD5 FAM171A2 CCDC6 PRMT3 NOP56 EIF4G1 SNX18 HNRNPA0 SDCBP ATP1B1 CALCOCO2 MID1 DLG1 SORD PARP1 VBP1 ENDOD1 THRAP3 SND1 NHSL3 TSG101 ERBIN ABCF3 LSR PDLIM5 ATP6V0A1 APEH MYO1C ATP2B4 ITCH MMS19 SLC6A6 VPS29 MYH9 CLIC4 CTTN REEP4 SEC23IP SHTN1 DBNL SLC12A7 TCERG1 RAN LDHA PALLD SEPTIN10 SUGT1 HNRNPA3 BLVRB RPS27L VARS1 RAP2B KDELR1 MCCC1 PABPC1 PBK PCM1 DCTN4 MAP2K3 GSTO1 HIP1R RUFY1 RIGI RAB10 MTHFD1 PDXK HNRNPA1 ACAT1 TRIM25 PAFAH1B1 NUP160 MYADM RRAS HCCS EIF5B ACTN4 YWHAE ARFIP2 CUL3 ALDH1A3 THEM6 ASNS AHCYL1 MAGEB2 NONO EDF1 FXR1 PRKDC TUBB4A STK39 NFKB1 GDI1 PPIB TGM2 DDX24 TFG HADHB NDUFA9 SLC35F2 CSNK2A2 PHLDA2 FLNA AKAP12 OAT TUBB6 PDIA5 DCXR CDC27 MFF ALYREF ERGIC2 WDR6 ATP6AP2 ITPRID2 SLC25A13 FASN VAPA MAP4K4 ARF6 MAP1LC3B WDR82 PPP1CA DDX46 RPS15 HDHD5 NSF NSUN5 AARS1 RAB5C MATR3 LYAR MRPL24 UGGT1 EZR RBM14 CLUH ADSL G3BP2 HSD17B4 RFC5 BCAP31 CCT5 GPHN LMAN2L PALD1 VSNL1 P4HA2 PSMD12 SLC25A10 YES1 COG5 MTOR PLEC PFN2 HMGB2 SLC39A10 UPF1 CS DYNC1LI1 IFNGR1 SLC12A4 EIF4A2 PARP4 RNH1 ARL1 SCRIB CLTC ARHGDIA GPX8 PYGB VPS4B CYB5R3 KHSRP HNRNPAB SNRNP70 VDAC1 ALDOC EPB41L5 NUP155 VPS16 IST1 LAMTOR1 PRRC2A KIDINS220 APMAP GANAB HNRNPUL1 DDX39A SEC22B MARVELD3 EPS8L2 PSMC4 RDX PSMC1 VTA1 CDC42 AIMP2 RPL38 NUDT21 ISYNA1 ATP5F1C SNX9 SNAP23 UBE2M ZYX HACD3 UPF2 CCT2 ZNF579 CLIC1 STIP1 PIGT PPP1R12A EIF2AK2 KIFBP VPS13C SEC24C ABCF2 ZDHHC13 SRPRB ESD MYO1B NHERF2 STAT1 ARHGEF7 SCAMP4 SNX17 PIP5K1A DOCK5 RAC2 KCTD3 CNNM4 NUP93 TRIM4 ANXA6 GLUD1 BRIX1 RETSAT MTDH LARP4 FARP2 LAP3 CCZ1B PSMC2 ESYT2 SEC31A CSNK1E SRSF6 POLR2B PFDN4 MYO6 RPS5 RRBP1 PKP2 KARS1 N4BP1 ANLN ATL3 DLAT PES1 RPS26 SLAIN1 NARS1 RGPD3 KYAT3 HNRNPUL2 UBE3A EIF2S3 IQGAP1 MAP1S YARS1 COPG1 RAP1B FDPS ABCC4 BAG6 PSMD1 CALD1 RAB6A AXL SPCS2 SCD SPTBN1 RRAGA EHHADH DNAJC5 NLRP2 ACLY MRPS5 CYFIP2 GSPT1 AAAS TBC1D2 ADH5 EIF3C TBCD COLGALT1 GLB1 UGP2 ERGIC3 TAGLN2 RPL29 TRA2A DCK SNX27 PLS3 TUFM SLC38A1 MYDGF SLC25A6 KIAA1671 DDX23 ACTR1A TXNL1 TRIOBP MRPS14 SBDS ASS1 PIP4K2C HSPA4 CNOT1 CLPTM1 CACYBP ATL2 ACTR3 PYCR3 CD151 CSNK2B PRPSAP1 CSE1L ERBB2 UBR2 MSN CAP1 KHDRBS1 GFPT1 TNFRSF10A SLC5A6 NUDCD1 CAND1 METAP1 DNAJC2 CIAPIN1 CALU FDXR MAGT1 ANO1 PREP RAP1A ERGIC1 TCOF1 ATP1A1 RFC4 GAA IPO4 S100A11 SNX2 PODXL TMEM33 IMMT ATIC NMD3 UCHL5 HSPD1 RDH13 PLCG2 PDIA6 PLOD1 TAX1BP1 YBX1 TXNDC5 RHOG UBQLN2 RAB3GAP1 PPP3R1 PPP2R5E GPRC5A PSMG2 SLC35B2 LRRFIP1 SLC16A3 CHPF2 CARS1 TSR1 PPFIA1 TUBA1B PSMD9 CSNK1D TMEM63B HARS1 BIRC6 XPNPEP1 ADAM15 PPP2R2A CSTB STOM EIF4A3 LLGL2 CDC37 TACC1 THOP1 GPI TNPO1 DYNLL2 CCND1 MARCKS RAB25 HADHA SRPK1 SUMF2 UBE2N VPS4A DDX3X VPS35 NACA SNTB2 CTSZ DNAJC10 HDLBP PPAT PLD3 RAB21 TUBB RPL22L1 RPL26L1 DNAJC3 TAP2 SYNGR2 UBE2O ISOC2 PRKD2 TAOK1 DDB1 BLMH CYP51A1 ITM2C DOCK7 PCMT1 HNRNPF RARS1 ABCE1 FARSB BOLA2 TM9SF2 GNAQ CCT7 USP7 CSNK1A1 RAB11A SLC25A11 NOCT TPP2 PRDX2 ATG9A NCEH1 ABCC2 BCLAF1 SRP68 AIMP1 TYMS AHNAK2 TMEM97 NAA15 SQSTM1 GLG1 PTPRF GMPS SPINT1 TRAF7 G6PD RAB3D PRPS1 TALDO1 DAD1 EGFL7 KANK2 PRDX3 MRPS16 TUBA1C RAB3A IPO5 RAB13 FBL GDI2 CYFIP1 PRMT5 CTCF RPIA MYG1 TTC1 HNRNPU GBE1 SEC23B CDK16 MAPRE1 EIF2S2 EXOC5 SLC7A5 SERPINB1 SLC25A1 PRKACA EEF2 DYNLL1 AP3D1 CAST SPINT2 CD2AP TRIM65 YBX3 SAR1A DEK TJP1 KLC2 RUVBL1 TRIP10 RAP1GDS1 DDX17 BECN1 SORL1 TMED10 SEC61A1 GLRX3 ZFR ADAM9 APOBEC3F ATP6V1C1 CORO1B RCN1 RPSA RPL37 HMGB1 NUDC LRCH3 CALR TBC1D10A CAB39 TMEM43 PIK3C3 CTNND1 DDX54 FAT1 CHD4 SRRT RNPEP HAT1 GAK RPS10 PRKCI ALDH18A1 XPO5 HMGN3 XRCC6 PPP6C TPI1 HPCAL1 MELTF LLGL1 PSMD5 NCAPH SRSF2 ATP2B1 HPRT1 MRPS2 HNRNPL RPS20 PSMB6 OTUB1 HNRNPK CAPZB PFKM SLC30A1 RPL30 GAPVD1 KPNB1 DHX29 PPP1CB COPA CD63 CHPF TCAF1 PTPN1 DKC1 SMC4 CYB5B EFR3A MTAP PPP5C EIF3H SLC39A7 TCP1 PFKP FERMT1 PSMC3 CCT8 PTPRA BMPR1A ACOX1 OPA1 ECPAS SPTAN1 ARF5 TBC1D24 IDH1 PSMC5 RNPS1 SLC25A24 ARFIP1 ACO2 GNAI1 PDHB PLPP2 SYNCRIP CAPZA1 ATXN2L SFPQ SPTLC1 LMAN1 BZW2 TTI1 TES RGPD8 ATP11A CUL2 PPM1G YWHAQ RBMX ITGB4 NAA10 FXR2 BAIAP2L1 S100A10 HSPA9 PLCD3 TMEM165 FTH1 RPS17 SLC7A1 NUMA1 CAPNS1 TNPO2 GRB2 MRPL43 STXBP2 SPRY4 MAP1B ILF2 SPTLC2 CDC42BPB GLUL GART EBNA1BP2 DDX1 SRI LPP EIF4B PKP3 FSCN1 TNIK GNA13 TOR1AIP2 EHBP1L1 PSMA2 CERK CHUK TWF1 CUL4B SLC1A5 PEDS1-UBE2V1 LDHB CNP CRKL SCAF11 DCUN1D3 MCM4 CIAO1 TRIM21 RPL10 RAC3 PLIN3 TBC1D15 SLC3A2 DNAAF5 CFL1 WARS1 KIF5B PCBP1 DCTN2 NOTCH1 CSNK1G3 RABGAP1 ECE1 CMBL PGD CUL5 PRKAA1 RAB35 TXNRD1 HNRNPD DDX19A OGT PSMA4 LARS1 PNPLA2 ATP5MG RFTN1 EIF3K OGA PSMD11 USP14 PTPN12 HNRNPH1 MAN1B1 NIPSNAP1 DIS3 AIFM1 GRTP1 RSL1D1 HSPA5 SLC16A1 PA2G4 MCM2 DLST EML4 PPP2R1A IGF2BP2 RFC2 HSPA4L HSP90B1 RHOC NMT1 CORO1C WWP1 KIF11 RAB14 FAM91A1 TTLL12 DDX6 HSD17B11 VPS28 EPB41L2 RPL31 NDRG1 PGRMC2 HSPA1B SAFB ST13 SRC FDFT1 PAPSS1 GSK3B CNN2 LSS GTPBP4 EGFR ASMTL APRT EPHA2 ARCN1 YTHDF2 FKBP5 RPTOR MLEC YWHAB HMOX2 SCARB1 PPP1R18 KPNA3 GALE PYCR1 RAD23B PSME2 CASK ACOT8 RPS18 MBOAT7 CYP4F11 ARPC4-TTLL3 CTNNAL1 HLA-F SURF4 CLINT1 DHX15 PPID C1orf35 AP1G1 CDC50A DHCR24 PRMT1 HERC2 CCDC50 CTDSPL COPS4 PSME1 FAM133B ACACA DERL1 ACO1 AP3B1 TELO2 NSDHL ARF4 PMM2 BAIAP2 SNRPB TARDBP STAT3 LGALS8 MAPK1 SLC30A7 TNFRSF10B DNMBP RAB1B MISP EIF6 GOT1 SLC20A1 KRT18 RAC1 GFUS LRPPRC GSTK1 SRSF3 SLC12A2 HGS PRDX4 UTRN STK11IP FEN1 FUBP1 MAN1A1 RPL36 MET EIF4E2 SLC38A2 NAT10 ZC3HAV1 MCM5 NOB1 GTF3C3 PRKCZ XPO1 EFHD2 PTK7 DCBLD2 RAB3GAP2 GAR1 TBC1D4 CNN3 CLCN7 GSTP1 SLC12A6 VANGL1 SERPINB6 ELP1 TARS1 SLC38A5 NOSIP DHX9 HLA-C THOC2 BCL2L12 DDX21 CEP55 TWF2 COPE PSMB2 TSLIG3A NUDT5 PDHA1 DERA ACSL3 GNL1 ACTN1 YTHDF3 SEC24A ROCK2 RAB1A NDUFA10 SRM SPAG9 NEDD4L ARHGEF2 EIF2S1 MYO1D PSMA5 TRIM72 ARF1 MCM3 MCMBP ZNF185 HUWE1 CNNM3 AP1B1 PSMD7 ACSL5 RDH11 EIF5 VCPIP1 EPS8 GABARAP B3GALT6 CAPN2 DBN1 CARM1 ATP13A1 MDH1 UBA1 PPA1 POMK TLN1 DHX32 DARS1 OXSR1 EIF4H MAP4 COG4 UBE3C LRRC1 ATAD3A S100A4 ZC3H4 PRPF40A TAF15 RHEB CTNNA1 HP1BP3 DDX5 BAG2 IPO7 HSPA12A DNM2 G3BP1 TOR4A EDC3 MSH2 VPS26A PFKL ACOT7 DNM1L DNAJA2 SEC11A TRAP1 XRN2 EEF1G RPL24 SERPINH1 EIF3D ERO1A CKB UQCRQ TRIM28 PRKCD MALT1 PLAA PKM PSMD14 HEXIM1 UQCRFS1 UGDH ANKFY1 NT5E TEX264 ATP2C1 VIPAS39 OGFR PSMA1 AGPS KRAS NUCLEOLIN PI4K2A MPP7 RTN4 SNRPD3 NQO1 SLC20A2 LANCL2 LSM14A TPM3 TPT1 TCF25 TUBG1 ESPN ACVR1 DCTPP1 NAP1L1 ATP2A2 VAT1 CAPRIN1 LMAN2 ARL8B TUBB2B PTPN11 VASP CTSB RASA3 NPC1 CDK4 ADAM10 PDIA4 PSMA3 GBF1 DIAPH1 XPO7 MRPL15 ARPC3 RPN2 RPS29 CISD2 INSR TUBB4B PAICS VPS18 RPS13 ACTC1 ESYT1 TRIM32 DDX20 PURA RAD23A UBA6 AP3M1 USP9X HLA-B HID1 SPCS3 FTL DCTN1 HK2 NCAPG RAB2A IDE GIPC1 TBC1D9B ILK UBQLN1 LRRC47 PDE12 UQCR10 IGF2R NRBP1 TOMM34 CTNNB1 SHMT1 CPT1A OAS3 AP2M1 PRDX5 DNAJC7 RAB6B DNAJC13 PRPF38A MAGI1 HSPH1 TRIP12 LASP1 MAP2K1 MRPS22 SH3BP4 EIF3F RPL12 RO60 TPD52L2 METAP2 HMGA1 CD44 ZCCHC17 AIFM2 CUL1 SLC7A11 TSPO PRKAR1A HCFC1 CCT3 CTSD TMED9 DSTN GPAA1 PDXDC1 CYC1 USP5 NCLN LDLR PSMD6 SCFD1 PTGES3 TXLNG TRIP6 ELP3 WDR48 RP9 ASPH MTHFD1L TMPO WDR1 CALM2 TJP2 GSR RTRAF VAMP7 ADIRF CAD CSNK1G2 HM13 GOLGB1 AKAP11 NCKAP1 CTPS1 PRPF19 GNA11 CAV2 PDCD6IP BUB3 MVP PDIA3 ABCC1 SLTM GNAS EBP PRKACB EIF4G2 DHCR7 IDH3A AP2S1 MAP2K2 ITGA6 NEK9 ATP1B3 PDE8A APOBEC3B ZDHHC5 CHM PRKAG1 MDH2 EIF3B ATP6V1A SRGAP2 PRRC2C PABPC4 RECQL RAB11B GEMIN5 SCAMP3 BZW1 P4HB YWHAH PELO PCBP2 STEAP2 GNB2 PHGDH MAT2B RB1CC1 GPS1 SUMO2 CSNK2A1 EWSR1 EIF3A PSMD2 PYGL RPS19 HDAC2 CALCOCO1 KPNA6 RANBP1 ROCK1 PGAM5 SNRPD1 TRIP13 INF2 RPLP0 RCC1 PPME1 GIT1 UQCRC1 RAB3B DDB2 TBK1 TSLIG3B SLC25A3 CDK5 PSMC6 STRAP CSNK1G1 AGPAT5 RAB18 ETF1 UAP1 PSMD3 LUC7L2 SLC29A1 KEAP1 STX7 DDR1 HDAC1 PGAM1 NHLRC2 CSDE1 S100A14 TOP1 NHP2 RHBDF2 CCPG1 NME1 ITGAV XRCC5 COPS2 FLII RPS12 HLA-A PEF1 MARK2 GNL3 MRPS18A AFG3L2 EPHX1 SLC25A22 SUB1 CCT6A ARHGAP29 NSFL1C SKP1 ERMP1 PLCD1 RRM1 OCIAD1 HYOU1 TSN PIGK UNC45A ATXN10 GLO1 CDK17 SRRM1 PPP2R5D TGFBR1 PBXIP1 CANX RHOF BAG3 LRBA RPS25 PTBP1 TBCB PATJ NBR1 DAGLB USP33 DPYSL2 EIF3L SMS USP15 COPB1 RCC2 PIP4P1 RNF31 ATP5PB MARCKSL1 MRPL3 GPRIN1 TK1 ELAVL1 TPP1 APP MACF1 GFPT2 RPS6KA1 ABCF1 IPO9 MGST1 SNX1 H1-10 SFN TNFAIP2 GPC4 ACSL4 AMPD2 HECTD1 STUB1 SRP72 SEC23A CLTA STT3A PEBP1 RRAS2 GNB1 PSMD8 RAB5A AGL DYNC1H1 M6PR SERPINB9 AIP BRAT1 GTF2I SLC4A7 RBMXL1 SLC25A5 RRM2 RTCB JAK1 GET3 STT3B MCM6 PCCB RAB7A ARHGEF1 PRKCA TMX1 SEPTIN9 PRPS2 DPYSL3 RAB43 SFXN1 DDX3Y OSBPL3 CLCN3 RRAGC PIP4K2A LRRC59 NPEPPS DNAJB1 TIMM44 CAMK2D PLD2 TMEM161A EIF5A PSMB7 S100A16 COX4I1 LYN ARHGAP18 NAPRT OSBPL8 SRPRA ACTR2 SEPTIN11 PRKAR1B FARP1 RPS7 PEX11B EIF3G PIK3R4 PI4KA DOCK9 PAK2 RUVBL2 B2M PACSIN2 NAA50 NPTN NTSR1 MPRIP PGLS RAB38 BPNT1 GNPDA1 UBR4 EPB41L1 SUPT16H RAP2C SDC4 DHX30 RPN1 MYL6 MCM7 PSAT1 EIF2A DNMT1 PITPNB ATP5F1B HNRNPR HMGN2 UMPS GCN1 RELA MRPL44 HNRNPC EEF1D VCL EEF1A2 ARHGAP1 SEPTIN7 STXBP3 GPC1 MAT2A SAMHD1 RAB8B RGPD5 PGRMC1 FH GGCT MPZL1 PLXNB2 COX17 S100A6 GEMIN4 PLCB3 CCT4 PSMD10 ADSS2 TECR NRDC PC MAPK9 TNPO3 TRA2B RHOA CKAP4 CHORDC1 PTPN23 TUBB3 CDK1 EPRS1 COG3 GAN PPP6R3 EIF3E LPCAT1 SMC2 KLC1 SERPINB5 CBL GNAI2 USP10 OSBP PGK1 SMARCA1 PGP HNRNPM PRDX6 NT5DC1 CKAP5 PLK1 RAB12 IKBKG EIF3I SLC2A1 KPNA2 SMARCA5 GNPAT LETMD1 CPD RHOBTB3 AHSA1 RANGAP1 LBR TMEM87A FKBP4 UQCRC2 NFKB2 PDP1 PDCD6 LARP1 IARS1 RALA MRPL16 EPCAM SRSF1 PCCA FAU FAM120A LGALS1 SNX6 OLA1 HNRNPLL LONP1 MRPL47 UBA5 TSNAX PPFIBP1 FKBP15 BKGD PDAP1 FBXO2 DDX18 EHD4 NT5C2 GTSF1 ISG15 DPM1 RBM25 PPP1R13L SMG1 NSUN2 GNAI3 GYS1 ILF3 EDC4 YWHAG RAB9A PAIP1 RNMT LYPLA2 TRIM47 FUS CD9 USO1 ARIH1 AP2A1 MTHFD2 ANKS1A

Column: 41467_2025_60857_MOESM4_ESM.xlsx-lumen_p62_proxitome_trisomy13-Ensembl_gene_ids
Genes (1222): VPS18 TWF1 PSMD1 TRIP6 PLXNB2 KIF11 EPS8 BAIAP2 WDR1 AFG3L2 STXBP2 SEC11A RB1CC1 S100A11 NSFL1C NPC1 DNAJB1 BCLAF1 PGP RPS7 CANX TCP1 TNFRSF10B OAT NUDCD1 MCM3 TBC1D15 PLCD3 GPAA1 MTHFD1L AARS1 GYS1 CALR SDC4 SPTLC2 WWP1 KIDINS220 LYAR MRPS14 EPB41L1 UBA6 VCPIP1 RAB10 GLUL AIP CYFIP2 SNX9 SLC35F2 CUL3 FLNA PRKCD BRAT1 YARS1 NRDC TTC1 NOB1 COPE HNRNPD CDC27 PTPN11 RAB13 REEP4 TM9SF3 PDE8A THRAP3 POMK TALDO1 FKBP5 LRRC59 ITGAV FARP1 APP RAB35 RAB3B PRKAR1A SEC23IP COPB1 TNPO3 TNPO1 TMED10 AP1G1 SUMF2 RHOG PSMB7 TM9SF2 RPN2 MFN2 ARF4 SLC7A11 BECN1 SERPINB5 H1-10 OAS3 SUB1 ASMTL PRDX6 RAB6B TMEM165 SLC3A2 GDF15 SLC12A7 TIMM44 ANLN CHD4 VBP1 TOMM34 PDHB TSLIG3A RAB3A DKC1 PKP3 EIF3K AIMP1 PSMA3 CYP51A1 HPRT1 UGGT1 NAMPT FDPS NUDT5 ARFIP1 NOCT NBR1 GALE USP5 NQO1 RAB7A KRT18 PIP4P1 COPG1 RNMT METAP2 MET CLPTM1 AGL PTK7 NCEH1 NUCLEOLIN PELO PLCG2 PAFAH1B1 SPTAN1 TGFBR1 EHBP1L1 TXNDC5 ESYT2 FUS CSTB SRP68 RRM1 EDF1 ACTN4 SCAF11 SERPINB1 UQCRC1 PSMD14 CAPN2 PLCB3 PDXK ELP3 STRAP PITPNA APEH STT3B FEN1 EIF3B MPZL1 PRPF40A DDB1 OGT ISG15 NCLN GRTP1 BLVRB PFKM SEC31A OCIAD1 ITM2C FERMT1 ABCF2 MTHFD2 NOP56 TMEM63B SLC5A6 GAPVD1 TCERG1 RPLP0 SNX17 GNPDA1 KLC2 ATP1B1 DDOST WDR6 RP9 TELO2 GCN1 RHEB GANAB GABARAP MARVELD3 MALT1 GET3 EHD4 EIF3E CCT7 RPS13 EIF5B TRAF7 TMEM161A DCTN4 PPP1R13L RPL12 ATL3 EIF3G KHSRP RAN MCM7 GSK3B PLCD1 B3GALT6 PGRMC1 CAPZA1 ARCN1 SLAIN1 RPTOR SERBP1 RHOF RAB3D SUGT1 COG4 ARF6 PBK TBC1D2 ATG9A NFKB1 DDX20 MRPL3 DDX17 TUBB6 PRKACB LMAN1 UBA5 EIF2S2 TCAF1 SCAMP4 NHERF2 KCTD3 SKP1 GLG1 RARS1 RANGAP1 ATP5MG PRMT5 CCT3 NAT10 SLC2A1 SLC25A1 CSNK2A2 SPINT1 ADAM15 UPF2 PDLIM5 AMPD2 PSMD7 SEPTIN10 SARS1 KRAS STEAP2 NSUN2 RTRAF CPT1A GLB1 BAG2 RTN4 VAT1 FKBP4 LRCH3 TAX1BP1 VIPAS39 MYO1B FBXO2 APRT TRIM28 NUP155 RAC1 GAA LDLR MYO1D MAPRE1 ACSL3 SEPTIN9 PALD1 DERA HSD17B11 HSPA9 DNAJC5 RPL10 SFXN1 PAPSS1 S100A4 LLGL1 MCM5 SLC38A2 PRKAG1 SEC24C HNRNPM HNRNPF TMEM97 SERPINH1 DSG2 PURA EBP TCF25 ITGB4 AP2M1 DIAPH1 LARP4 TSPO DYNC1H1 IDE ISOC2 IMMT EWSR1 GFPT2 GPX8 RPS5 RUVBL2 AKAP12 CLTA UBE2N AP2S1 RIGI PIK3C3 RAP1A PIGT CPD OGA PFN2 RPSA SBDS PRDX5 DCTN2 ECE1 EIF6 BMPR1A PPP6C IPO7 LETMD1 PLPP2 CTNNAL1 PRPF38A HNRNPK ZNF579 CTTN ATP6AP2 DPM1 GNB2 KPNA2 COG3 LMAN2 TRIM4 TARS1 KIAA1671 HNRNPR UCHL5 PYGL TXNRD1 MAP2K2 EGFL7 UQCRFS1 SCD MYO6 DDX23 VAMP7 GDI2 PODXL NHSL3 IGF2R TEX264 PPIB RPL24 PCM1 EIF2A CCNY MARCKS RPS15 ADAM9 METAP1 KEAP1 AP3D1 HDLBP ACOT7 DCK PSMD5 MPRIP ACVR1 FAT1 MARK2 PRDX4 SND1 CYB5R3 LPP PDLIM7 HSPH1 BZW1 RAB8B THEM6 PSMC3 RPL30 VPS16 XRCC5 TRAP1 CAST CHPF SLC7A1 TRIP10 GOT1 DHX9 SNX27 STAT3 DHCR7 GNPAT FASN GAN NMT1 UNC45A STK11IP PPP1CB TCOF1 HMGB2 FARSB MVP MRPL16 GIPC1 NDRG1 MCM6 ARHGEF2 ENDOD1 GNA11 SYNCRIP HSD17B4 PLD2 NCAPH RPL22L1 DIS3 RAP1GDS1 PIP4K2C TPP1 PAICS MAN1B1 ROCK1 UTRN PSMC2 CTNNB1 PLIN3 LIMA1 GPC4 GPRIN1 RAB25 ATP1B3 SDCBP NHP2 XRN2 TNPO2 LAMTOR1 USP14 PSMA4 MID1 GNAI3 ANKS1A ESD PTGES3 PSMB6 ACTR1A P4HA2 HGS P4HB NCKIPSD DLAT AKAP11 CKAP5 NAP1L1 PPP6R3 MTHFD1 ARHGAP18 OXSR1 DCTPP1 MTOR IDH1 PES1 ADSL FDFT1 SLC1A5 EIF2AK2 UQCRC2 ASNS GLO1 VPS26A GARS1 CCT4 SLC4A7 ATP1A1 PKM VDAC1 UBR2 HSP90B1 INSR SLC25A6 ANKFY1 SLC35B2 OLA1 NSDHL COX4I1 ZCCHC17 XPO7 BCAP31 LAP3 SLC39A10 FXR2 ABHD10 CYB5B CRKL TMEM43 CTCF ABCF3 TPI1 MAGT1 GSTP1 PRKCI KPNA3 ZYX ANXA6 MARCKSL1 TUFM PCCB ATP5F1B TBC1D10B PPAT DYNC1LI1 HNRNPA0 ADSS2 RPS20 NPTN DNAJC3 CUL2 STXBP3 SLC38A1 GFPT1 ARHGEF1 DHX15 EHHADH CDC50A FSCN1 ATP2B4 SEPTIN2 CD2AP ARHGAP1 CNN2 MELTF CKAP4 C1orf35 RECQL TNIK RTCB MMS19 DEK COG5 USP7 USP33 CACYBP PIGK UPF1 ATXN10 MTDH ECPAS SNX2 TPP2 PSMD3 YTHDF2 EEF1A2 MCCC1 AIMP2 CDK1 DSTN SNRPD1 CLIC4 DDX46 HCFC1 AXL CNOT1 FDXR TTI1 IQGAP1 LDHA G6PD NEK9 PRMT3 PDP1 MYDGF TNFRSF10A TSLIG3B RSL1D1 NUMA1 SEC22B MCM4 RCN1 TBC1D9B ITPRID2 TNFAIP2 ST13 PFDN4 PALS2 UBE3C SORL1 SNX1 RAB18 PDCD6IP CHPF2 MAGEB2 HADHA RPS26 MRPL24 ERBIN MPP7 EPB41L5 CAPZB AP1B1 SNX18 G3BP2 AFDN GPRC5A YBX1 TES CEP55 EDC3 DOCK9 GPS1 PRDX2 FLII SLC6A6 UQCR10 ILF2 DDX5 CIAPIN1 NUDT21 RAB5A GAK PSMG2 HNRNPAB RHBDF2 HSPA5 ACOX1 RFC2 RPS29 EHD1 KHDRBS1 AHNAK2 MYG1 MRPL44 SNRPD3 CISD2 LPCAT1 PDIA4 RPS27L BZW2 DPYSL2 HCCS LANCL2 MCMBP GTF3C3 BIRC6 HACD3 SSRP1 GNA13 ATIC GMPS ACO1 TRIM21 TRIM72 CCND1 RPIA TJP2 GPC1 SCAMP1 DNM1L MGST1 GSTK1 LSS PHGDH EPRS1 PCBP1 MAP2K1 PGRMC2 RPL37 TMX1 PIP4K2A STOM PALLD HADHB CNP HIP1R CHORDC1 VAPA PRPS2 SMG1 MAT2B TRIM32 ATP13A1 BLMH TBCB PRKAR1B PBXIP1 PSMC6 VPS13C PRKCZ ACLY IKBKG OGFR PDIA3 GTSF1 TBCD RAP2B CALCOCO2 PTPN1 SPCS2 ARHGAP29 DNAJA2 GTPBP4 SFPQ CAV2 PSMA5 HEXIM1 LONP1 EBNA1BP2 OSBPL3 CALU BCL2L12 SPTLC1 CD9 SRSF7 MFF ERGIC1 AP3M1 HECTD1 EIF3L ATXN2L CCDC50 CERK RAC2 TPM3 CCT8 VPS28 RAB12 WDR82 HERC2 MRPL43 EIF3I SLC29A1 WDR48 IST1 FAM91A1 SRSF6 DNAAF5 NME1 ZC3H4 COPS2 ERGIC2 YWHAG FAM171A2 MAP1S NTSR1 SCRIB RRAS2 DNAJC10 GDA PFKL EIF3A PLD3 XPO5 ATP2C1 GLRX3 IFNGR1 HNRNPLL SLC16A3 RAB21 NCAPG TECR RFTN1 ALDH18A1 SLC20A2 RAB1B PSME1 ETF1 FUBP1 NUP160 SMS PATJ PC DCBLD2 TK1 EEF1G SLC30A7 TYMS AGPS CALD1 LYPLA2 PSMD11 RPL38 COPS4 SRRM1 VANGL1 PARP4 CD63 DAD1 TMED9 GBE1 CCT5 NMD3 FH KDELR1 HMGA1 RPS19 XRCC6 DNAJC7 YTHDF3 PYCR3 CSDE1 SNRNP70 TMPO RUVBL1 ATP6V0A1 SRI UQCRQ ACSL4 TBL2 NT5E PDE12 RAP2C ARHGDIA S100A14 ARL1 PSMD10 HUWE1 ATP5PB STT3A RBM25 NARS1 ELAVL1 VASP SPRY4 HLA-F DNMT1 CTNND1 ZFR RAP1B DHX29 APMAP CTSB FTH1 PGD NONO AAAS ITGA6 RAB14 EML4 PLK1 UBE3A BAG3 SLC20A1 DHCR24 RDX NACA TUBB4B OTUB1 NUDC SAMHD1 INF2 SPCS3 CASK N4BP1 GRB2 COX17 MAP4 MSN UBE2M LRRC1 PDIA5 SLC30A1 HAT1 SRPRA MRPS16 USO1 CLCN7 VCL PEBP1 CD151 PRDX3 TFG SEC23A DDX54 CCDC6 ACTR2 CAPRIN1 DARS1 ADH5 ACAT1 STUB1 ANO1 ZNF185 GBF1 DERL1 RAC3 SLTM PSMC5 HM13 S100A10 PACSIN2 ACO2 ASS1 PSMD2 USP10 MLEC DOCK5 DAGLB MAN1A1 COLGALT1 EIF4H CCT2 IDH3A TSR1 THOC2 ZDHHC13 MRPS22 TXLNG PCMT1 ABCE1 ROCK2 AIFM2 TRIOBP CARS1 PSMD6 CAMK2D TSG101 PDCD5 VTA1 RPL29 BAIAP2L1 CSE1L EPB41L2 ABCC4 TOR4A HSPA4 RFC4 SRP72 HNRNPUL1 PDIA6 PIK3R4 EIF4B DBNL ARFIP2 SEC24A SH3BP4 RFC5 EIF3D EPS8L2 ARIH1 UBA1 EPHX1 ADIRF MRPS18A HSPA4L THOP1 MRPS5 TRIP12 RAD23A EIF4G2 S100A6 CSNK1G2 TPT1 GAR1 EIF4G1 CS NPEPPS PPID POLR2B RNPS1 YWHAH PSMB2 SERPINB9 PTPN12 PSMD8 MAP1B HSPA12A CYC1 TSN TRIM25 NHLRC2 GSR USP19 PSMC1 QARS1 SORD FAU PTPN23 PLEC PRPF19 YWHAB EPCAM PSMD12 ALDOC ISYNA1 EDC4 DLST LGALS1 LLGL2 KARS1 EIF4E2 ATAD3A CUL4B DCXR PITPNB TTLL12 PCCA NAA50 UGDH TRIM47 MSH2 GOLGB1 PEX11B GEMIN4 PPA1 FKBP15 OSBP MDH2 ERGIC3 NOP10 ASPH NCAPD2 KPNB1 SHTN1 RETSAT PPME1 PSAT1 CUL5 PDCD6 PFKP KANK2 TRA2A TXNL1 SLC38A5 GSTO1 CUL1 RAB3GAP1 DBN1 EIF3H ZDHHC5 ADAM10 IPO9 PEF1 LSR DNAJC2 CD44 DNAJC13 CLINT1 KYAT3 NT5C2 CMBL CCPG1 ESYT1 LMAN2L TPD52L2 PSME2 RO60 ATP5F1C EXOC8 CALCOCO1 WARS1 SUPT16H DHX32 RANBP1 SRM TRIP13 TRIM65 AIFM1 PRRC2C PGLS MAGI1 TOR1AIP2 EIF5 UBE2O PSMD13 EXOC5 ALYREF NRBP1 SRSF3 GNAI1 S100A16 SQSTM1 TAGLN2 GNL3 NSUN5 MRPS2 GNAQ SMC2 NIPSNAP1 BKGD PYCR1 LARS1 ACP1 OPA1 GDI1 HDHD5 MRPL15 CHUK DDB2 HID1 PKP2 BRIX1 PLAA UGP2 RAB8A TRA2B PTPRA PRKAA1 STIP1 YWHAQ RCC1 PDAP1 ARPC3 RAD23B AHSA1 GPHN PLOD1 BUB3 LGALS8 PRKDC NT5DC1 NUP93 DCUN1D3 SNX6 VPS35 NFKB2 NCKAP1 PAIP1 MISP ILK FTL PI4KA ATP6V1A MARS1 CTPS1 CARM1 SRRT SNAP23 STX7 MAP7D1 VPS29 ELP1 MDH1 PGAM5 DHX30 MCM2 FXR1 MYADM SLC25A11 LRRC47 GEMIN5 RELA NOTCH1 DDX18 RHOBTB3 STAT1 SLC25A3 FARP2 RAB3GAP2 IARS1 EIF2S1 PPM1G KIFBP UBR4 USP15 PARP1 SLC25A24 RNPEP NOSIP RPL36 HP1BP3 COPA XPO1 ARL8B EPB41 RPL31 CDC37 CIAO1 UMPS SHMT1 DNMBP PPP5C SCFD1 ERMP1 PREP AGPAT5 CTSZ M6PR ESPN BPNT1 SYNGR2 SRPRB RPS12 ACOT8 SMC4 SCARB1 DDX6 CDK4 DDX1 HNRNPA3 TMEM87A LBR CORO1B TMEM33 RPN1 HSPD1
